Source: Rummagene, which extracts columns of genes from supplementary tables. Genes are given as human symbols even where the study used another organism, and not in the table's order.

Genes (55): CD79B, FKBP1B, ENPP5, CDON, F2R, ISM1, PRDX5, CD84, CXCL17, TNFRSF4, GAL, CCL21, ADAM23, HEXIM1, MGMT, GOPC, CXCL12, AGRP, PTPN6, WFIKKN2, MILR1, GMPR, KYNU, EIF5A, TNF, PRELP, B4GALT1, SPINT2, TNFSF13, MEPE, LIFR, LGMN, IDS, FOXO1, LTA, CDSN, NBN, WAS, BCR, CCL25, NCK2, AMN, HPCAL1, ITGA6, JCHAIN, ATP5IF1, CD4, FGF5, SMOC2, SCG3, COLEC12, TNFSF12, HCLS1, SCRN1, PPP1R9B
Column: ijms-25-00044.nxml--Unnamed_0
Caption: 384 proteins analyzed, 47 had NPX levels that differed significantly across the two groups (**Table 2**)  Proteins with significantly different normalized expression levels for progressors versus controls (referent)ProteinADAM23AGRPAMNATP5IF1B4GALT1BCRCCL21CCL25CD4CD79BCD84CDONCDSNCOLEC12CXCL12CXCL17EIF5AENPP5F2RFGF5FKBP1BFOXO1GALGMPRGOPCHCLS1HEXIM1HPCAL1IDSISM1ITGA6JCHAINKYNULGMNLIFRLTAMEPEMGMTMILR1NBNNCK2PPP1R9BPRDX5PRELPPTPN6SCG3SCRN1SMOC2SPINT2TNFTNFRSF4TNFSF12TNFSF13WASWFIKKN2

Paper: PMC10779141
